Gene lists read by software from the paper's tables and supplementary files (Rummagene). Names were converted to human gene symbols, whatever the organism studied; row order is not kept.

Genes (5): SUMO2 ACTR3 UQCRC2 PSMD14 PTGES3
Column: ol-20-02-1585.nxml--Primer
Caption: experiment was independently repeated three times. All primers used for RT-qPCR are listed in **Table I**  Primer sequences of hub genes and the annealing temperature used for reverse transcription-quantitative PCRPSMD14PTGES3UQCRC2SUMO2ACTR3β-actin

Paper: PMC7377100
